Source: Rummagene, which extracts columns of genes from supplementary tables. Genes are given as human symbols even where the study used another organism, and not in the table's order.

Genes (12): ABCA1 APCDD1L FSD1L LPAR1 PALM2AKAP2 SMC2 SUSD1 SVEP1 TAL2 TMEM38B UGCG ZNF462
Column: 41598_2021_4436_MOESM1_ESM.docx-1-Nearest_gene
Caption: analysis demonstrated differences between the structural variants and thalassemia mutations (Supplementary Material, Supplementary Table **5**)  Supplementary Information 1

Paper: PMC8782863
